Paper: PMC8426625
Source: Rummagene, which extracts columns of genes from supplementary tables. Genes are given as human symbols even where the study used another organism, and not in the table's order.

Column: Table_3.xlsx-Sheet1-Unnamed_7
Caption: 109; CD8+ T cells, 54; CD56+ NK cells, 84; and neutrophils, 104 (Figure 2B; **Supplementary Table 3**)  Click here for additional data file
Genes (386): AAK1, ABLIM1, ACOXL, ACSL5, ACVR1, ADAR, ADGRG1, AFAP1, AGAP1, AHI1, AKT3, ANKRD11, ANKRD44, ANO6, ANXA1, APBB1, APBB1IP, APOL3, ARF6, ARHGAP24, ARHGAP25, ARHGAP31, ARHGEF10, ARHGEF3, ARL4C, ARMC2, ARPC1B, ASXL2, ATG7, ATP8B2, ATXN7L1, AXIN1, BABAM2, BCL11B, BCL2, BCL9L, BLK, BTBD19, BTLA, C11orf21, C19orf38, C5AR2, CACNA1I, CASP10, CBFA2T3, CCDC170, CCL26, CCND3, CCR7, CD247, CD248, CD44, CD8A, CDC42, CDC42BPB, CDC42EP3, CDH23, CDK17, CDK20, CDR2, CEBPE, CELF2, CELSR1, CEP170, CFLAR, CHD3, CHI3L2, CHST12, CIROZ, CLC, CLDND2, CLIP2, CMTM7, CNR2, COL15A1, CORO1B, COX10, CRACR2A, CRBN, CREM, CRISPLD2, CRYL1, CSGALNACT1, CSNK1G1, CTDP1, CTNNB1, CXCL3, CXCR1, CXXC5, CYFIP2, CYRIA, DAGLB, DCAF5, DCAKD, DDAH2, DDX17, DEGS1, DENND2D, DGKZ, DGLUCY, DHRS7, DMTN, DNAJB6, DNMBP, DPEP2, DTNB, DTNBP1, DUS2, DYRK3, ECE1, EDEM3, EHD1, EML2, EPGN, ESR1, ETV6, EVL, F12, FAM111A, FAM120B, FAM241B, FAM78A, FANCE, FBLN2, FBXL16, FCMR, FGR, FKBP5, FNDC3B, FOXP1, FYB1, FYN, GALM, GATA3, GATD3, GFI1B, GGA1, GIMAP8, GLRX, GNB4, GNG7, GPR65, GPR68, GPRIN3, GRAP2, GRK2, GRK5, GRK6, HDAC4, HECA, HES1, HHEX, HHLA2, HIPK1, HIVEP2, HK2, HM13, HOMER2, HOPX, HVCN1, IDH2, IL10RA, IL12RB1, IL1R2, IL21R, IL23R, IL6R, IQGAP2, IRS2, ITGA2, ITGAL, ITGBL1, ITM2C, ITPA, ITPK1, JAML, JARID2, KCNQ1, KDM2B, KICS2, KIT, KLF6, KLHL23, LACTB2, LAPTM5, LAT, LCP1, LDB2, LDLRAP1, LEPROTL1, LIAT1, LILRA2, LIMK2, LPCAT1, LPP, LRRC4, LSG1, LXN, LY86, LYL1, MAD1L1, MADD, MAFG, MAML2, MAP3K8, MCOLN2, ME2, MEIS1, MGAT4A, MGLL, MGRN1, MMP9, MMRN1, MNAT1, MOB3A, MRPS6, MSC, MVB12B, MYH10, MYO1A, N4BP3, NAA16, NAV1, NCALD, NCK2, NCOA2, NECAB2, NENF, NFATC1, NFE2L2, NINJ2, NKG7, NLRP7, NMT2, NOD2, NOSIP, NPM1, NSL1, NUGGC, ODAD4, OSBPL5, OSM, P2RX4, PACC1, PAX5, PDCD1, PDE4B, PGAM1, PHRF1, PIK3IP1, PIP4K2A, PLEC, PLEKHA5, PLEKHG5, PLN, PLXNC1, PNP, POLE, POLG, PPM1F, PPP1R18, PRDM11, PRDM2, PRKCB, PRKCH, PSD3, PSEN2, PTK2B, PTK6, PTPN6, PTPRA, RAB37, RAB8B, RABGAP1L, RACK1, RAG2, RASA3, RASSF5, RBM20, RBMS1, RCAN3, RERE, RGL2, RHBDF2, RIN3, RPP21, RPTOR, RUNX2, RUNX3, S1PR4, SAMD10, SELPLG, SERINC5, SGCE, SH3BP1, SIGIRR, SIGLEC9, SIK3, SLA, SLA2, SLAMF1, SLAMF7, SLC12A8, SLC17A3, SLC22A15, SLC27A3, SLC2A9, SLC34A1, SLC35F3, SLC43A3, SLC7A8, SMARCA4, SMIM3, SNRPB2, SNX20, SORCS2, SOX6, SP140, SPN, SPTBN1, SSH1, SSH3, SSUH2, ST14, ST6GAL1, STAP2, STARD13, STIM1, STING1, STK10, STK16, STK24, STK38L, SUPT3H, SURF4, SUSD1, TAC3, TESC, TESPA1, TG, TGFBR1, TGFBR3, TGOLN2, TLE3, TLR5, TMBIM6, TMEM156, TMEM181, TMEM45B, TMEM63A, TMEM71, TMEM8B, TMT1A, TNFSF10, TNFSF4, TNS3, TOM1L2, TPCN1, TRAF3, TRARG1, TRERF1, TRIB1, TRIM27, TRIM69, TRIM8, TRMO, TSHR, TSPAN14, UBAC2, UBE2V1, UGCG, UGT8, VAMP1, VGLL4, VMP1, VPS37B, ZBTB12, ZCCHC8, ZFHX3, ZFPM1, ZNF250, ZNF362, ZNF414, ZNF70, ZNF827, ZSWIM1

Column: Table_7.xlsx-Sheet1-Supplementary_Table_7_the_maker_list_of_28_immune_cell_types
Caption: code and the immune cell maker list were, respectively, shown in Supplementary Tables 1, **7**  Click here for additional data file
Genes (767): ABAT, ABCA1, ABCB1, ABCD1, ABHD3, ABTB1, ACADM, ACAP1, ACP5, ACTG1, ACTN4, ACTR3, ADA2, ADAM12, ADAM28, ADAM8, ADAMTS12, ADAMTS3, ADCY9, ADGRE1, ADGRE3, ADRM1, AHCYL1, AHCYL2, AHNAK, AHSA1, AICDA, AIF1, AIM2, AKNA, AKR7A3, AKT3, ALCAM, ALDH1A2, ALDH3A2, ALDH9A1, ALOX15, AMPD2, AMT, ANK1, ANKRD22, ANXA5, APOBEC3A, APOL3, AQP3, AQP9, ARHGAP10, ARHGAP15, ARHGAP25, ARL1, ASB2, ASGR1, ASGR2, ATIC, ATM, ATP10D, ATP5F1A, ATP5F1B, ATP5MG, ATP6V1A, ATP6V1B2, AXL, B3GALNT1, B3GALT2, B3GAT1, BACH2, BASP1, BBS12, BCL11B, BCL2, BCL2L1, BCL6, BIRC3, BIRC5, BLK, BMI1, BRIP1, BST1, BST2, BTN2A2, BTN3A2, BTNL8, BZW2, C1GALT1C1, C1QB, C1QC, C1orf162, C1orf54, C2CD4A, C2CD4B, C3AR1, C5AR2, C5orf15, CA2, CALD1, CAMTA1, CAPG, CAPZA1, CARD8, CASP3, CASP5, CASQ1, CAVIN2, CBX6, CCDC88A, CCL1, CCL13, CCL14, CCL18, CCL20, CCL21, CCL23, CCL26, CCL3L1, CCL3L3, CCL4, CCL5, CCNA1, CCNA2, CCNB1, CCR2, CCR5, CCR7, CCR9, CCT6B, CD101, CD109, CD14, CD151, CD160, CD180, CD19, CD1D, CD2, CD200, CD207, CD209, CD22, CD27, CD300E, CD300LB, CD300LF, CD302, CD33, CD36, CD37, CD38, CD3D, CD3E, CD3G, CD4, CD40, CD47, CD48, CD52, CD53, CD55, CD59, CD6, CD63, CD68, CD69, CD7, CD70, CD72, CD79B, CD83, CD84, CD86, CD8A, CD96, CDA, CDC25C, CDC5L, CDC7, CDH2, CDH3, CDHR1, CDK5, CDK5R1, CDKN3, CEACAM3, CEACAM8, CEBPA, CENPF, CETN3, CFHR3, CFL1, CFLAR, CFP, CHRM3, CHST12, CHST15, CLCN5, CLEC10A, CLEC17A, CLEC1A, CLEC4A, CLEC4C, CLEC5A, CLEC7A, CLEC9A, CLIC2, CLIC3, CLTB, CMA1, CMKLR1, CNPY3, CNPY4, CNR1, CNR2, COL23A1, COL4A1, COL4A4, COL5A3, COX7A2L, CPA3, CPM, CR2, CREB1, CREB3L4, CREB5, CRTAM, CRTC2, CRTC3, CRYBB1, CSE1L, CSF1, CSF1R, CSF2, CSF2RA, CSF3R, CSNK2A2, CSRP2, CSTA, CSTB, CTBS, CTPS1, CTSD, CTSG, CTSS, CTSZ, CXCL1, CXCR1, CXCR2, CXCR4, CXCR6, CYBB, CYLD, CYP27A1, CYP27B1, CYRIA, CYTH1, DAB1, DAB2, DACH1, DAPK1, DAPK2, DAPP1, DARS1, DAXX, DAZAP2, DBNL, DCAF12, DDX17, DDX55, DEPDC5, DGKH, DHFR, DLC1, DLEU7, DLL4, DNAJC12, DOC2B, DOCK9, DPP4, DPYD, DRC2, DUSP14, DUSP2, DUSP6, DYNLL1, DYRK2, EGR3, EIF1, EIF3M, EIF4A1, ELMO2, ELMOD3, EMP1, EMP3, ENC1, ENG, ENPP1, ENTPD5, ERBB3, ESCO2, ETS1, EVI5, EXO1, EXOC6, EXOSC9, EZH2, F11R, F12, F13A1, FABP1, FABP5, FADD, FASLG, FBXO30, FCAR, FCER1A, FCER1G, FCGR1A, FCGR2A, FCGR2B, FCGR2C, FCGR3A, FCGR3B, FCN1, FCRL1, FCRL2, FCRL3, FCRL4, FCRL5, FCRL6, FCRLA, FERMT3, FES, FFAR2, FGF18, FGF2, FGF7, FKBP4, FLT3LG, FN1, FOSB, FOSL1, FOXP3, FPR1, FPR2, FRAT2, FRMD4A, FST, FSTL1, FTL, FUCA1, FURIN, FUT4, FUT5, FYN, FZD2, FZR1, GAB3, GABARAP, GASK1B, GATA2, GATA3, GATM, GBP3, GDE1, GEMIN6, GFPT2, GIPR, GLIPR1, GLS2, GLUD1, GM2A, GMPR, GNAI1, GNG7, GNLY, GPR137B, GPR18, GPR183, GPR25, GPR27, GPR65, GPRC5C, GPSM3, GPT2, GPX1, GRB2, GREM2, GRIN1, GSS, GSTA4, GUSB, GZMA, GZMH, GZMK, GZMM, HAL, HAPLN3, HAVCR1, HDAC9, HDC, HDGFL2, HELLS, HEY1, HIGD1A, HIVEP2, HK3, HLA-DMB, HLA-DOB, HLA-DPA1, HLA-DPB1, HLA-DQA1, HLA-DQA2, HLA-E, HNMT, HOXA1, HRH1, HS2ST1, HS3ST1, HSD11B1, HSPA4, HSPA6, HSPB6, HTR2B, HUNK, HVCN1, IARS1, ICAM2, ICAM3, IDH3A, IFI16, IFITM2, IFT80, IGF1, IGF2, IGFBP5, IGSF6, IKZF1, IL10RB, IL12A, IL17A, IL17C, IL17F, IL17RA, IL17RC, IL17RE, IL18BP, IL1RN, IL21R, IL23A, IL26, IL2RB, IL32, IL34, IL3RA, IL4R, IL5RA, ILDR1, INKA2, INPP5F, IRAG2, IRF1, ISM2, ITGA2B, ITGA4, ITGA9, ITGAL, ITGAM, ITGB1, ITGB2, ITGB4, ITIH2, ITK, IVNS1ABP, KANK2, KDM4C, KIF11, KIR2DL1, KIR2DL2, KIR2DL3, KIR2DS1, KIR2DS2, KIR2DS4, KIR2DS5, KIR3DL1, KIR3DL2, KIRREL3, KLF5, KLHL21, KLHL7, KLRC1, KLRF1, KLRG1, KNTC1, KRT23, KRT80, KRT86, L1CAM, LAIR2, LAMC1, LAMP2, LAMP3, LCK, LCORL, LDB3, LGALS1, LGMN, LILRA5, LILRB5, LIME1, LIPA, LMNB1, LONRF3, LRP1, LRRC32, LRRC42, LSP1, LST1, LTC4S, LTK, MAGED1, MAK, MAN1B1, MAPK7, MARCKSL1, MARCO, MBP, MC5R, MDH1, METRNL, METTL21A, MFAP3L, MGAM, MICA, MICAL3, MICB, MINPP1, MLST8, MMD, MMP12, MMP15, MMP25, MNDA, MOCOS, MPL, MPZL1, MRC1, MS4A1, MS4A2, MS4A6A, MSRB1, MYC, MYL6B, NAA16, NCAM1, NCF1, NCOA4, NCR1, NCR2, NDUFB9, NEFL, NFATC2IP, NFKBIA, NIBAN3, NKG7, NME8, NOL11, NOS2, NOTCH3, NPL, NR4A3, NRP1, NRP2, NTRK1, NUCB2, NUF2, OFD1, OGT, OSBPL1A, P2RX5, P2RY10, P2RY14, PARVG, PDCD1, PDCD1LG2, PDCD6, PDE4B, PDE6C, PDGFRL, PDIA4, PDPN, PELO, PGGHG, PHLDA1, PHRF1, PIK3IP1, PILRA, PKD2L2, PKM, PLA2G4A, PLAU, PLEK, PNOC, PNPLA6, PORCN, PQBP1, PRC1, PRDX1, PROK2, PRSS23, PSAP, PSAT1, PSMC4, PTGDR2, PTGER2, PTGES2, PTGIR, PTGS1, PTGS2, PTRH2, RAB1A, RAB27B, RAB38, RAE1, RAET1E, RALB, RARA, RBMS3, RCSD1, RDX, REPS1, RETNLB, RETREG1, RGS1, RGS16, RHOA, RNASE2, RNASE3, RNF125, RNF128, RNF141, RPL37A, RPS24, RPS7, RPS9, RRAGD, RRP12, RTKN2, RUBCN, RUNX2, RYR1, S100A12, S100A4, S100A8, S100A9, SAMSN1, SAV1, SCG2, SDCBP, SEC14L1, SELE, SELL, SELP, SERTAD2, SETD7, SFXN3, SH2D6, SH3KBP1, SIGLEC1, SIGLEC10, SIGLEC14, SIGLEC5, SIGLEC6, SIGLEC7, SIGLEC8, SIGLEC9, SIK1, SIRPA, SIRPG, SIT1, SKAP1, SLA, SLAMF9, SLC15A3, SLC18A2, SLC25A37, SLC35B3, SLC6A4, SLC7A7, SMAD4, SMCO4, SNURF, SORL1, SOX5, SP100, SPCS3, SPIB, SPP1, SRA1, ST3GAL6, ST8SIA4, STAB1, STAC, STAP1, STAT5A, STAT5B, STEAP4, STX4, SYNM, TACSTD2, TAGAP, TAL1, TBX21, TCL1A, TEX264, TFEC, THBD, THUMPD2, TIGIT, TIMM13, TIPIN, TLR8, TLR9, TMBIM6, TMED2, TMPRSS3, TNFAIP2, TNFRSF10C, TNFRSF11A, TNFRSF17, TNFRSF1A, TNFRSF6B, TNFSF14, TNIP2, TOGARAM2, TOX4, TPK1, TRADD, TRAF1, TRAF3IP2, TRAT1, TREM1, TREM2, TREML1, TREML4, TRIB2, TSLP, TXNIP, TYRO3, UBA52, UBASH3A, UBD, ULBP1, UPK3A, UPP1, UQCRB, USP9Y, VCAM1, VIM, VNN1, VNN2, WIPF1, WNT5B, XPO6, XRCC6, YBX2, ZAP70, ZCCHC2, ZCRB1, ZEB2
